Paper: PMC5973936
Source: Rummagene, which extracts columns of genes from supplementary tables. Genes are given as human symbols even where the study used another organism, and not in the table's order.

Column: 41419_2018_699_MOESM8_ESM.xlsx-Sheet1-Unnamed_2
Caption: RNase R-untreated and RNase R-treated RNA-seq data sets (Supplementary Fig. S2). Among these circRNAs, 2**4**  Dataset 4
Genes (436): PSME3 SNX13 GOSR1 SCCPDH ICMT REV3L CNOT1 SMAD5 GTF2I HPCAL1 PXK KIAA1958 OSBPL1A VPS36 PAK2 PHF14 ZNF839 SCAF11 EAF2 HIPK2 FAM13B PUM1 CDKAL1 MFN1 RICTOR ZFAND6 ZNF273 MYO9B VPS26A DNA2 CARF RINT1 CEP128 ORC3 PKNOX1 CSPP1 FBXL13 N4BP2L2 ESYT2 NDUFA10 NFX1 OLA1 ATAD2B XPO1 ZNF394 PPFIA1 KMT2C MTHFD1 CCZ1B SFMBT2 FGGY RBM5 CCDC62 MCM8 TBCD FXR1 ABHD2 SPATS2 SEC11A OBI1 GATAD2A MIMS1 AURKA PIF1 RBMS2 CANX PPP6R3 DOCK8 PMS1 CDC25A MRPL2 YEATS2 ACAT1 IMMP2L RHEB PRKDC EEF1AKMT1 ZNF292 CPSF2 SEPTIN9 LONP2 RAB27A CNOT11 TRIM35 TOP2A SENP6 ANKAR LARP4B ASAP1 RBM23 ERBIN ECSIT PUM2 PRKCB NARS2 STX17 LRPPRC PIK3CD TAOK3 RAB1A PRKRIP1 MTDH TNPO2 MAP3K1 PUS7 RFWD3 LCOR IREB2 KIF11 CD38 NPTN ILKAP FOXK2 PAFAH1B2 ITGAX BUB1 XPO5 MCTP1 ZNF142 IQGAP1 XPO6 DENND4C ZBTB46 PLCXD1 TGFBRAP1 MYO1F GMIP PDS5A SMARCB1 PLAA IGF1R NUP88 ZCCHC2 NOD1 PEX1 GINS1 CCNI RBBP7 HAUS6 NCOA6 RNF115 BRCA1 GSE1 NCOA3 PHACTR3 CCDC146 GPBP1 RPA1 MRPL4 HSPA4 BPTF AKAP10 NARF AKAP8 OGDH GTF2E1 LPCAT2 TBCEL LETMD1 TMEM135 SLC25A32 ATXN2 RAD18 SPG11 ASCC3 USP7 CHD6 SATB2 SINHCAF MCCC2 YTHDF2 PHC3 GNE EXOSC10 ARFGEF2 SLC43A1 DGKG ZNF430 ABR APPBP2 HUWE1 SNX5 AGPS ASB7 SLAIN2 PMS2 EIF3B DHRS3 PAN3 MIGA1 IBTK IRAK4 MPP1 ITPR1 UBAP2L SMCHD1 ADARB1 COP1 TENT2 TXLNG ACACA UGGT1 UBE2D2 CASP9 SNRPA1 ANKLE2 YPEL1 ZFX MED13L PPM1D DDX50 TXNL4B EED FAM168B EXOC6 NBAS SUCLG2 INTS6L REV1 HBS1L ACTR3B VRK1 RPS6KA3 MCM10 NCOA2 CCT4 FBXL4 STAG1 AARS1 PCMTD1 COG3 PCNT DLG1 MVB12B POLE2 HMBOX1 UBE3A PCCA POMT1 RNF111 ST3GAL3 AFF2 AP4S1 FBXW11 EP400 MKLN1 PBX4 CCDC134 GLG1 BTBD7 RFC4 PTBP2 UBR5 HECTD4 UBQLN1 SPART FBXO11 DOP1B FBXW4 DMXL2 PTPRA HNRNPLL RBL1 BRWD1 CDK13 QTGAL REPS1 BRF1 AP1G1 NUP98 SMARCC1 PPM1G ETV6 DCP2 P4HB SMARCA5 DNAJC3 ARHGAP12 FCHSD2 KNTC1 LRP5 COG5 SNX27 SDAD1 USP45 TCFL5 DHX33 TNFRSF21 LMBR1 SLC2A5 GDI2 RARS1 MTO1 MESD RANBP9 THAP4 CBFA2T2 PHF3 PIAS1 MCM4 UBA2 YARS1 APLP2 POLI PPP4R3B ZRANB3 CSNK1G3 SLCO5A1 STX6 PIKFYVE AK2 RASA3 NNT BMAL2 TUT7 ARHGAP35 ORC2 KIF24 WDR11 FBXW8 UBR2 BRIP1 HAT1 RBM6 TNPO3 NUP54 THADA TM7SF3 ZGRF1 HIF1A PGAP1 SIRT5 M6PR LCORL TMEM161B AFG2A IARS1 MTHFD2L CHMP5 IRAG2 RAD23B RCN1 RLF UBE2Q2 FNDC3B PLCG2 KAT6B ASH1L C2orf42 ZDHHC3 UGGT2 ZNF266 NT5C3A ATG7 SCMH1 HMOX2 FTO TLK1 TRIM16 HECTD1 EIF4B RELCH MED13 TULP4 SCFD1 PTGES3 ATF2 STAU1 CPT1A BRWD3 MRE11 NDUFS1 ZNF77 CHAF1B ZBTB11 GLS ZMYM5 DDHD2 TRIP12 RNASEH2B PICALM BIRC6 TBC1D14 FARS2 PIK3AP1 RBM39 FCHO2 CARD6 DENND4A DENND6A FNBP4 HENMT1 PARP8 RBL2 ITPR2 CCAR1 POM121 NAA25 UNG TFDP1 PTPN13 DROSHA MYH9 DENND5A RFC1 NUP160 BARD1 ZFC3H1 TIMMDC1 ADPGK SIK3 HNRNPR BMPR1A GTF3C5 ATXN10 NOTCH2 TANK STAT2 FAM120A ARIH2 RPAP2 BRAP ALMS1 DNAJC5 USP54 SRCAP ARHGEF7 NADK2 ZCRB1 MDN1 SAFB PRMT5 CHSY1 NUP155 PDE3B LRMDA

Column: 41419_2018_699_MOESM7_ESM.xlsx-Sheet1-Unnamed_1
Caption: compared the circRNA profile of NB4 cells with those of additional three leukocytes, i.e., CD**3**  Dataset 3
Genes (1491): QSOX1 MCTP1 CREB3L2 AREL1 STAMBPL1 CLIC1 MANBA SH3PXD2A RANBP2 SORL1 N4BP2L2 GINM1 SLC38A10 CD99L2 WASF2 CWC27 ESYT2 RNASEH2B MGA ARHGAP26 THEMIS2 SMARCA4 APEX1 TUBB4B ABCB4 FLI1 MEA1 PAFAH1B1 PAX5 RAB11FIP1 PFDN2 MAP4K2 MACROH2A1 RARS1 ARIH2 APPL2 UBXN7 COG3 CEP162 ZDHHC2 CHCHD3 MAPK8IP3 ZDHHC5 MEF2D SNX25 CASK ZNF124 SEL1L3 POLB OSBP FYN RANBP9 SRP68 PNISR YBX1 ZDHHC20 TRIM62 CIC CNIH4 H2AC4 AP3B1 VPS13B RBM33 PSMA1 IL17RA MESD TTC13 TCERG1 ANKRD11 GNB1 SLC4A7 ZWINT FBXL20 ARHGAP1 CEP350 FKBP8 LSM14A MYO5A EDEM3 SCNM1 WRNIP1 CSK LZIC H4C2 H2AC15 PPM1F EWSR1 BABAM2 ARHGAP32 DDX17 ACSS2 CFD PRPF39 M6PR TLE4 KLF6 BARD1 CHST11 ARHGEF1 SLC25A32 TTC7B SPG11 TKT UBE2R2 PPP1R12C SANBR PPP1R13B NUCLEOLIN ZFR CNTLN UBN2 TFG RNF123 RRP12 LNPK FN3KRP WDR1 LARP4B TASOR MTMR14 GALNT14 KATNA1 LRIG1 GLT1D1 CLASP2 FAM114A2 TCAIM RAB33B NDE1 SLAIN1 YTHDF2 HS2ST1 NACC2 SPTLC2 CCDC9 ASH2L TBK1 CHD9 U2SURP IFT122 PPP4R2 E2F2 ADAMTS17 SLC66A2 SCAF8 DBI NCOR1 TLE3 PSME3IP1 ANKRD28 NSD2 PRIM1 TGFBR2 OSBPL10 NXF1 SLC45A4 HCFC1 MCTP2 EIF4G3 VCP FBXL4 USP9Y HAUS2 DNMT3B KMT2C RPN2 EMB FANCL PRRC2C NMI TATDN3 PGAP3 ICE2 UCK1 HLA-A TPK1 PARP8 PDCD4 ADAM9 LMBR1L IVNS1ABP LYST CCDC138 DNAJC5 DGKI ARFGEF1 ILF3 WDR44 ERMARD PGRMC1 AP2A1 SNAPC3 SNX6 RAD51C PDE4D TRNT1 KIF3B DHX16 XPO1 DBNL C1GALT1 TNRC6C ST6GALNAC3 DUS2 C21orf58 BRAT1 TRA2B VDAC3 PI4KB KPNB1 NCOA6 KPNA5 STAM2 RASGRP4 PSMD12 CCDC90B SRGN SCFD1 KIF21B EPHB4 SIMC1 ZC3HAV1 SKA3 WDR37 TNPO3 AVL9 ANKRD44 OGA SHPRH KDM4C CUL5 GON4L CNOT6 KMT2E ZNF569 CD79A BCR FBXO34 TRPS1 MAPK1 MYO1G SETD3 CAT TNS3 SCMH1 MCM7 SERPINE2 TRAK1 DOP1B ULK1 BORCS6 NUP188 PHF2 PITPNB RNF213 SAMSN1 PTPRC MRE11 DYRK1A IQGAP1 APOBEC3A NEMP1 SBF2 HMGXB4 CPT1A USP25 VLDLR ORC4 PTPN23 PGAP6 PKD2 ARHGEF7 CRKL COLGALT1 ANKRD27 USP32 H2AC12 OXNAD1 SMG5 C19orf18 ESRP2 H1-2 PTPRA BIRC6 WAC RNF149 RASA1 HIPK3 PTPN22 BTBD9 EVL KLHL24 SLC25A6 MARK2 BRIP1 DSCAM CEP70 NUP88 ERBIN PCID2 GNAI2 SFXN5 DHX38 DPP8 FLVCR1 RALBP1 SPOCK1 MIS18BP1 AURKA MBOAT2 SPIDR KLHDC3 HERPUD2 DNAAF5 RPRD1B HDAC2 ZNF148 PRKAA1 INSR FAIM WDR82 CPLANE1 SSBP2 DYNC2I1 TBC1D14 SPINT2 LYZ EIF5 ITGAM RALY WWC3 ELF1 PDPR XPO5 KDM5A TMED2 SUPT20H IMMP2L CEP85 SPAG9 DLG2 KLHDC10 SCLT1 DUSP10 STK3 SLC35D4 ZFYVE26 FPGS USP4 BTN2A2 IDH3G KIF14 IGF2R NCOR2 RPL11 HCK DYNLL2 PRP4K ATP2A3 YME1L1 SFI1 ATP5ME ILKAP ZCCHC7 GRN USP13 POLA2 TCHP SPIN1 STRBP TTC7A SLC8A1 PNRC1 TMEM121 RBM39 DNAJB6 ANXA7 ACTB DDX6 SEC63 SIAE RNASET2 MYO1F YTHDF3 SMC1A SNX14 POLR3C SMC3 AOAH TXNIP SH3RF3 INTS2 MTDH SERINC5 MYCBP2 SUPT5H SMARCA5 SNX9 ATXN10 RABGAP1L ZFC3H1 SLC15A4 KAT2A ALCAM ZFY EIF3B RBM5 GFM2 DDX42 VRK1 H2AC18 UHRF1 TIMMDC1 MAPK9 ZBTB35 GAB2 ODR4 AGTRAP HNRNPD H1-3 MAPKAPK2 UXS1 PHRF1 SNRNP48 ST7L CLIP1 BBX NOLC1 ROR1 STRN3 KANSL1 MYO15B ZZEF1 BAZ2B LRRFIP2 CDC14A ELMOD3 SYAP1 FKBP5 CCT3 H3C8 VCL SRSF10 SETDB2 PPP1R15A SUPT16H PCMTD1 ANKRD36 TBC1D22A DHX30 H6PD CNDP2 CACUL1 BRWD1 LRBA RCSD1 STIL U2AF1 ACTR2 SNX1 RAB18 EXOSC10 RPS6KC1 UBL4A RICTOR WDR48 BCOR MND1 WDFY3 NRXN1 ATAD2B USP10 EPHB6 H1-5 CCDC66 MAST4 SBF1 PTPRD ZMYND8 TGFBRAP1 PMAIP1 PRPF8 PDS5A UTRN SLC39A7 TBXAS1 BTRC DHTKD1 USP1 CDK14 L3MBTL2 CDC42SE2 DMXL1 PDZD8 DLG1 GMPS ERO1A PUM3 RNF38 LYN MELK MTRF1 ADAT1 IRAG2 TIAL1 HERC2 PPP6R1 RAD50 PILRA NKIRAS2 RASSF2 ACTN1 MAN1A2 ACTR3 REST MAD1L1 CCNL1 FKBP15 TCEA1 FTH1 ERC1 MTM1 ETFA DNMT3A PHF21A FNDC3B HYCC2 EPRS1 ZC3H6 CACNA1F BLTP2 ZFAND3 ZNF286A HMG20A TTLL5 CTBP2 GSE1 NAB1 ARHGAP17 FBN1 LFNG ITPR2 CAMSAP1 FMR1 ZBTB16 CHST15 STT3B ATL2 RERE OFD1 UBR5 KIF15 RIN2 SMG1 PLCG2 CCDC126 SLMAP SIK3 PPM1B APLF AQR DCTN1 TIMELESS PHLDB2 TMCC1 RHBDD1 PELI2 RPL3 ACAP2 SAFB HPS5 TRPM7 RSRC2 KRABD5 SPI1 EPHB1 ARPP21 SLC22A5 CALR SLAMF6 MFN2 BACH2 AP2B1 UBQLN1 CDK5RAP3 RYK HSPA4 SNX27 UBE2Q2 DNAJB12 ATF7IP2 PUM1 REPS1 AUTS2 PTK2B MAU2 FBL PLXDC2 DEK FAM216A UBR2 ZNF280C INTS13 RBL1 UIMC1 SHARPIN PHF14 ZNF425 RFC1 YPEL1 EPB41L2 CDK6 AZU1 LCP1 ZNF138 TMEM131 OTOGL NUAK2 TBL1X NIPBL ATP5MC2 TERF2 TPX2 PNN DENND4A CXCL8 LIN52 STARD9 PSEN1 MARK4 LAMP1 IRF4 RAD23A GKAP1 MRI1 PENK ME2 GALNT7 HSPG2 CNOT1 CTBP1 NAP1L1 DNAJA2 SDCBP PLEK CAPZA1 CCDC91 BTBD10 FBXO31 ZNF687 DOCK2 LONP2 HYCC1 BTAF1 ANTXR2 EXOC3 SNX4 MED12 ACOX1 PARPBP UBR3 CXCR4 EPSTI1 BIRC3 WDFY1 TULP4 ZEB2 CAP1 PNRC2 EP400 KDM4B ATP13A1 CNTRL SLC12A7 RPA1 STAG1 STAT5A YTHDF1 QTGAL ACADM LGALS3BP RARS2 RAB41 AKAP8 PPP3CA RNGTT DBN1 PRUNE1 CAPRIN1 FANCB HIPK1 SLC12A6 TM2D1 FBXO30 RGPD5 ASH1L ATF6B APLP2 ZMYM2 HBS1L CTPS1 HUWE1 AFF2 TOP3A TMEM154 DAAM1 RAD18 HAUS6 HIVEP2 AIFM2 TBC1D1 SUSD6 HDAC5 UBAP2 NDUFA10 TBC1D31 PPP1R9B EIF4E3 SETD7 TSC2 CHAF1A NCAPH PNPT1 RSRC1 PSMA4 RIPK1 TRAPPC10 GSN SAMHD1 FOXRED1 AGO1 PDIK1L CYSLTR1 XPO6 PPP1R12B ADK SELPLG CASP8AP2 CELF1 IL1R2 CTNNBIP1 INTS8 YAF2 MDGA1 SCRN1 DGKG GOLGA1 PIKFYVE ANLN ZBTB20 CPQ MAP1S TRAF3 STK17A LSM4 PRRC2B DLGAP5 PHACTR4 RALGAPA2 RACK1 PMS2 IFFO1 SYNE3 PDIA6 ARFGAP2 EYA3 RASAL3 IQSEC1 PREX1 STK17B ENGASE NLRC5 ECPAS PPA2 ABCD3 ARIH1 PIP5K1C ITGB2 SETBP1 MED13L GIGYF1 LGALS3 TMEM131L DTX4 SNIP1 TMEM245 PGPEP1 AHCTF1 FOXN3 LMTK2 CKAP4 TARS2 GRK3 USP34 ATP8A1 WDR46 HDAC9 WDR11 PPID CD74 SMURF2 RPAP2 HDLBP IRF1 SLC8A3 DNM2 NFATC1 CCDC134 SHKBP1 ATP2B1 SHQ1 INTS6L TMEM181 ATXN2 CDYL NFX1 FAM3C RALGPS2 UBE2E2 CEP83 PCM1 NEK1 ZFX STX6 AGTPBP1 TREM1 DHX37 ATP10D RAD23B ABCA13 GOLM2 BCL7A FARP2 RNF144A HROB PICALM FOXP1 SYMPK MAN2A1 SLC37A3 ZBTB45 HECTD1 PDE8A FTL CD19 PNPLA6 ATRX PEX10 NFAM1 EPB41L5 CBFB SUCO IFT46 RHOH TNFRSF10C KCTD3 MYO19 GTPBP3 SBNO1 PCCB HNRNPAB EXT1 FCAR MTERF1 TBC1D9 LCLAT1 NOP53 PRDM2 DHX36 AFF3 REL IL2RG IRF8 ENSA DHX35 DDA1 NFKBIA STIM1 L3MBTL4 PPP1R10 HELZ2 FXR1 UMAD1 ALS2 FBXO7 MAP4K5 DCP2 DHX33 RBFOX3 SRBD1 TRIM25 PFN1 ZNF280D ARID3B ARPP19 RPTOR PHC3 NMT1 AXIN1 EEF1A1 MXD1 HNRNPH1 U2AF2 MBNL1 DGKE TRMT2B PTCD3 GOLGB1 BRF1 TNFRSF21 NUP153 QTMAN KPNA3 REV1 MED1 TNK2 HDGFL3 USP33 MYO9A FBXW7 MOB2 CRLF3 INTS1 MYO9B DDX3X PITPNA BLVRB MSH2 CUX1 BANP ZBTB7A PDAP1 CCDC50 PTK2 SIRAL2 TTYH3 PRKCB NDC80 LCAT FMNL1 DYSF PTTG1IP BLTP1 RFTN1 DOCK7 PHF8 PIK3C3 GLB1 SLC7A7 VPS13A KATNAL2 MCM10 MED17 R3HDM1 SEC62 BPTF MYBPC3 CSNK1G3 METTL15 PLCL2 UBE2D1 LNPEP RFX2 TYK2 ARHGAP5 SF3B1 NEK4 RUSC2 TASOR2 NBAS ABHD18 ANO5 CMTM7 UNC13D TSPAN9 CDC37 EPS15 HNRNPA2B1 SEC14L6 PSMA7 LRCH3 RNF115 POLD1 TNPO2 STXBP3 EHMT1 CSDE1 VPS41 ICA1L PHAX MAP3K1 SLC33A1 COP1 ELF2 NDUFS1 BRAF PLEKHG1 WDFY4 CDK13 ACTR1B RPS4Y1 TRIT1 RNF19B H4C15 SH3KBP1 ZNF577 H3-3B CREBBP CCDC33 FAM135A TBC1D23 NUP107 TUBGCP4 KLF13 SRRT OBSL1 DPP10 MAP4 MROH1 ITPR1 SETD2 FGD3 ATP7A RIPOR2 PCF11 CSPP1 PGM2L1 IL4R PRKCE POLR3G GLS TMEM150A SH3BP2 KPRP KANSL1L MIER1 ADAMTS14 PRKCD PIP5K1A KAT6A APPL1 RUFY2 FLNA ALMS1 ACSM3 CCDC69 VPS13C ZC3H7B KDM1B CDK19 SEC31A PDHX NASP GFPT1 OGDH ITFG2 DCAF17 DYM SDF4 SNX2 MCU FXR2 FAF1 HNRNPF SCAP MTMR3 SOX4 ARHGDIB POLE2 TOMM70 PPP4R3A EBF1 PTPN2 USP24 POLR3A FKBP3 ZNF768 WDR6 CHD2 TBC1D4 DROSHA KIF11 SRSF5 SRSF11 CSE1L FAM185A RCBTB1 SLC60A2 FNBP4 UBXN4 ZNF638 DRAM1 ARHGAP10 RPL5 TCF4 TSC22D2 PDIA4 FBXW4 TMEM123 PAK2 PDLIM5 NDUFS6 MVB12B DUS1L LEF1 SNAP23 TSNARE1 FGD4 ZNF609 RSL1D1 UPF1 ABCB7 BLTP3B G6PD SLK PAN3 ADAM10 SLC38A1 PCCA ZNF608 MGAT5 TOR3A GPSM1 POLR1A PRSS57 ESPL1 NOL10 CREBL2 G3BP1 RAB6A VWA8 RELB CNP IFIH1 FAM13B MYH9 PDE4B YARS1 DGKD FBXL17 POLDIP3 RBM23 DCAF6 GTF2IRD2B TET3 GYG1 NCAPD3 TIPARP PSMC6 CAMK1D PKM ITGB1BP2 GNB4 EXOC4 EVI5 ARHGAP30 HNRNPK GPSM3 SEMA4B DNMT1 RACGAP1 MICAL1 SMARCC1 CDCA5 SP140 NCOA2 TRPM3 ZNF521 RBBP8 ARCN1 FGGY PSEN2 AKAP17A IL6R RGCC CDC14B ZNF275 TUBB CABIN1 FLOT2 C9orf85 INCENP CMC1 TAGLN2 IBTK RIGI TRAPPC8 CTDP1 CDCA7L TAF4B RAB27A H4C5 ZNF652 ATG16L2 MRPS5 YWHAG ELK4 CCNY FAM151B GMIP SFPQ TUT7 SPIB ZCCHC2 ETS1 UNC119B MTHFD2L FANCA EFCAB13 KIF5B PGS1 BANK1 HK2 C6orf62 XRN2 RNF122 CANX APBB1IP SMU1 ITSN2 ERI3 UBE3C PPP6R2 SFMBT1 MMP9 EMC2 SLC27A4 RFC2 METTL3 NAA38 MPO NVL MLLT10 JPT1 EIF2AK3 DTNBP1 GLCCI1 USP48 PAIP1 CNOT6L KBTBD11 CORO1C SUPT3H STARD7 TRMT2A DNMBP MED22 CYFIP2 SH2B2 SNX17 SDCCAG8 TMEM87B DEPDC1B TSPO MGST2 ATXN7L2 PDE3B PABPC1 HIGD1A NIBAN3 ZC3H11A CIRBP PRELID3B UBA1 KDM7A BAZ1A TRPV5 CDC73 CLK1 KLF2 WDR4 WASHC2C JARID2 ASXL1 RAB4A XYLT1 P2RX1 LDLRAD4 RTN4 GSAP DUSP16 UGP2 ZNF24 LMO4 FARSA PSMD1 DAGLB NSUN2 ZNF445 FBXL5 RAB11FIP4 H2AZ2 PTPN6 SF1 TRABD UCK2 ZNF346 TBCEL RAD54L2 ELMO1 TENT2 DNAJC3 EDC3 HIPK2 ZNF79 CDYL2 PPIL4 ELF4 ZDHHC21 HNRNPC CLIP2 ATP6V0A2 FAM107B MPP1 GPI OXR1 DOCK11 PIGU FUNDC2 MEGF6 CSF3R SCAPER POLR2A ETNK1 MVP MSH3 CCZ1 MYO18A PMS1 AMPD2 NUDC FBXO11 RPS15 ZBED4 ZCCHC4 UGGT1 EEF2 KHDC4 BRD9 EZH1 CBL FOXK2 SLF1 PRXL2B AKAP8L MDN1 NIPSNAP2 LMNB2 ATP5F1C FAM219A STX17 CCNB1 STAT2 SHOC2 H2BC3 NIBAN1 HTT MKLN1 TOX GPBP1 CCDC18 SCARF1 B2M GATAD2A SLC20A2 OAZ1 STXBP5 CLNS1A MASTL ZC3H13 ZFAND6 EPC2 CNOT11 ATP10A SLC39A11 DYNC1LI1 GRK2 PASK GGA1 WDR41 BCLAF1 NUCKS1 SF3B4 ASXL2 URI1 ZKSCAN1 NEK9 TPM3 RBM26 MYO3A SAFB2 SFMBT2 POGLUT3 STIM2 MIGA1 PDCD11 SNX29 ARID1B ZNF236 AKR1A1 SMYD3 ANKIB1 XPO4 POLQ STK39 HPCAL1 FIP1L1 RAB7A SNRNP70 MYADM ADCY7 RAD9B SESTD1 ZNF766 IKBKB TMX4 GPR157 PIK3C2B STK38 FCN1 RIN3 ADD3 GALNS NEDD9 CEPT1 TSPAN3 SLCO5A1 CD72 ELP3 CEP192 DHPS SMAD7 LNX2 RELL1 MCM2 TMEM220 DCUN1D5 SFSWAP RASD2 AMD1 SLF2 GLMN AK9 PHGDH ATP8B4 LAPTM4A EPB41 SRSF6 IRAK3 NUSAP1 KAT7 SRRM5 NIFK IDE DDI2 CCZ1B KIF26B RRAGC MORC3 SUFU MRPS35 PROSER3 GPBP1L1 TTBK2 DIAPH1 MINDY3 AMOTL1 LETMD1 ATP23 PRPF40A PI4K2B NUMB DOCK8 NEMF ZNF277 EML4 MPP7 BAZ1B IKZF1 NIN UBE2G1 NR3C1 BPNT1 MLLT6 SVIL BRD1 MNDA LARP4 P4HA2 ABCC1 HP1BP3

Column: 41419_2018_699_MOESM6_ESM.xlsx-Sheet1-Unnamed_2
Caption: of the three time-points by both experiments (details in Materials and Methods, Supplementary Table S**2**)  Dataset2
Genes (2218): ABR KDM1A TMEM181 ZCCHC2 SAMHD1 TLK2 STT3B ABCC4 ZNF516 B4GALT5 SLC22A15 ZCRB1 NUP107 OSBPL1A ATL3 DHPS CHMP5 HERC2 STK40 RTN4 INTS6L STRBP RALY SLX4IP TMEM161B SPPL2A PDCD11 RBM26 EIF3M HELZ ZGRF1 TNK2 GOLGA4 TSLIG1 TKT REV1 CCDC6 CCDC90B NUP205 TAF4 RCL1 SMG1 TCF12 CCSER2 CTBP2 MACF1 ADCY7 APPL1 TBK1 USF1 KDM8 SLMAP MTCL2 MDM2 EIF2S3 UBE2K PBX4 CDR2 SMAD2 ETV6 KIAA0232 UBE2V2 SPOPL MTO1 FKBP5 METTL6 PPP2R3C PANK2 SOD2 TBC1D5 ACSL3 AFF1 SPIDR PRKAR1B ATE1 SEC24A WSB1 GOLM2 GSPT1 DHX8 IFNGR2 ZBTB46 AURKA PHF7 NEK9 ITGAM EIF2A TNPO3 RAB3IP RHOT1 TMTC4 PMS1 POM121 ARAP2 EGLN1 EPRS1 LCORL KIF4A GFM1 SUGT1 AGGF1 BRAF DNMT3A CARHSP1 SPEN FAM149B1 RABEP1 PTPN22 UBE2Q2 RBBP4 GTF2H2 RSBN1L GTPBP4 ETNK1 AKR1A1 CNOT6 SCLT1 TRPM7 MCM8 ECT2 SKAP2 RAB7A CAPZA1 GOLGB1 PGS1 UXS1 RHOBTB3 BACH1 CHFR MAPK8 SINHCAF KDM3B UBE2C POLD3 ATPSCKMT DLG1 KHDC4 PLEKHM2 TNIK PPTC7 YWHAZ RBM41 MRPL3 CARM1 SAE1 SFT2D2 CDC123 ATXN1 EXOSC9 SCAF11 PRIMPOL PCCA ZFX CCAR1 KIF15 TADA1 ANKMY1 MCM4 NTNG2 SCYL2 MVB12B GAN UBAC2 USP3 SPRED1 MCCC2 CSNK2A1 USP22 TMCC1 VPS37A LUC7L3 GON4L HERC4 FAM193B TBC1D14 NCAPG EIF2AK4 SEC24B ZNF609 PXK CENPH PHTF1 NXPE3 PHF8 GALK2 KIF3B LIMK2 FSD1L CSPP1 IFT122 ARMC8 ZNG1E CNOT6L RNPS1 CFAP251 SIPA1L3 JMJD1C CDK12 NOP58 TAF2 ST3GAL4 NCSTN CHSY1 INTS8 EVL MTCH2 ZDHHC4 WDR1 PUDP PPP1R21 ZDHHC20 CARNMT1 TACC3 SPAG1 TMEM135 PRDM2 PPFIA1 NFE2L2 HERC3 SGTA YARS1 PPP4R3A ARID4A EZH2 PITPNB FOXO3 EIF3B CCT2 TRAP1 MON2 ERI3 FLVCR1 HTT IRAG2 RPS6KA1 ABRAXAS1 FANCB RHEB FANCL ARPC1B IL27RA SH3RF3 PNPT1 VPS54 PSMD5 NLK BRIX1 SSH2 SNUPN ACTR6 ZSWIM6 PAN3 POLH NCKAP1L CEP170 PEAK1 ZNF451 GTF2E2 YIPF6 FBXL13 NBN EDC3 SMC1A ASAP1 HSPBAP1 MAP3K1 INCENP SRSF4 GIN1 EYA3 KPNB1 SLC30A9 VDAC2 POLR3A ZNF77 FKBP15 IMMP2L DHX36 BFAR FIP1L1 SLC29A2 DBF4 DNAJC6 CDYL FOCAD VAMP7 PDIA3 AGO2 RB1 STAG2 UCHL5 TBCD TOGARAM1 ATP23 NFKB1 NCOR1 KLHL2 PAK1 PKN1 ACSF3 UBE3A GLS CEP57L1 BUD23 ANKLE2 HIBADH TICRR SYCP2L FOXN2 GPR107 PASK RTN4IP1 SLC33A1 CCDC146 CCDC77 RALBP1 EIF3C MORC3 AZIN1 NF1 PCCB SHKBP1 IDE DOCK11 WDR37 SNRK ERCC6L2 SH3KBP1 NR3C1 RACGAP1 HPCAL1 KDM4B AKT3 SOCS7 TET1 HSPD1 STIL CDC14A RAB11FIP1 PAK2 AP4E1 RNF34 PPA2 TARS2 MYBL2 DYNC2H1 APLF THOC1 ENGASE MSH2 TRMT2B TNPO1 YWHAQ LYST NUCB1 SNRPA1 RECQL5 ZNF273 XPNPEP3 STK38 CHD2 ACSL4 SDCCAG8 FAF1 ESCO1 ZNF638 ZCCHC4 KMT5B TSC2 CALM3 TRA2B VPS13D PMS2 GNE ARFIP1 ITGAX MAPKAPK5 ABCC1 SUPT16H C2orf42 HAT1 PDE4D PAXIP1 NAP1L4 PPP5C ARSB NCF1 AARS1 RUFY2 TMEM59 OGG1 ADAM22 CNOT11 TNFRSF21 CD46 TBC1D2B SELENOI PEX1 PIK3C2A RAB3D MCM6 GLG1 ORC4 GAPVD1 RNF19B INTS2 MTMR10 AGPS DTL CCDC91 RNF13 FBXW7 ZMYND8 ASH1L SLAIN2 TMEM165 PAFAH1B2 NFX1 TMED2 EXOSC1 RASA1 HMBOX1 SNX14 WDR41 ZBTB24 SLC30A5 WDFY4 USP48 ACADM ZZEF1 BZW2 AXIN1 PRPSAP1 RALGAPA2 DCAF17 MYCBP2 SCML2 NOL9 PEX6 MSH3 SMARCC1 TBC1D13 HYCC2 VRK2 CFAP97 APLP2 ARHGEF11 DENND1B IVD PER2 GABPB1 MPHOSPH9 RNF10 AGK TENT2 PCNX4 ETFA CS SUSD1 SYNJ1 NKAP TANK ZNF839 ARHGEF7 TEP1 FAM216A CEP295 CAMLG TPP2 SNX1 UTRN TTC39C KTN1 DDX55 GPATCH2 EXOG BBX TRIM35 TCP1 EEF2K FNBP4 BCL2L13 ZNF562 STK17B SLC11A2 NEMP1 HP1BP3 CERT1 TBCK FAIM SBDS BPTF CTCF ABHD2 UBA2 POLN THADA PDPK1 CUL3 RMND5A NCOA2 MTF2 NNT ZFAND6 UTP6 DEF6 TMBIM4 PPP4R1 CLASP2 COPB1 PYGL NOMO3 SLC39A8 YTHDF2 HACE1 NUP133 RAB40C USP25 WRNIP1 NCBP3 POFUT3 KATNAL1 ALS2 NOTCH2 XPO6 IQGAP1 KIF24 UPF2 UBXN2A IL4I1 ESYT2 CLASP1 OTULIN TFB2M PPP4R3B HERPUD2 SBNO1 MYO9B SEPSECS PLA2G4A PCM1 OBI1 COG5 OXNAD1 FBXO22 PLOD1 CMC1 MACIR CERS6 EXT2 ZBTB49 TRAF3 MCCC1 PCNT MTA3 KDM2A PRIM1 WDR33 RC3H1 SLC43A1 SENP6 SFI1 DENND3 STRN3 ACTR8 CORO1C HBS1L ZKSCAN1 PCID2 PCNX1 IRAK4 TMEM87A SQLE ERAP2 STAT2 UTP20 GALM GGPS1 LMBRD1 NMRAL1 TRPC4AP TP53BP2 NCOR2 IFT81 KIFBP BMPR2 MAP3K4 FASTKD1 SLC2A5 NSUN2 UBXN4 ANKRD26 B3GNT2 CUX1 EIF3D FANCI EMB SNX25 CWF19L1 TXNL4B TDRD3 ARIH2 CNTRL AFG3L2 DIAPH3 SLC1A5 VPS13C CAMSAP1 LARGE1 EHMT2 NOL10 CHD1L AGTPBP1 DCP2 CAMKK2 NSMAF QRICH2 ZNF148 ATOSA USP33 HIPK2 BMP2K SRCAP CASP9 ZNF736 DEPDC5 PFKP NDC1 TOPBP1 NUP88 BRCA1 TM9SF3 ZMYND11 EIF4A3 ARSG USP13 USP1 KAT6A ITGAL CEP192 ERC1 ERMARD ATF2 IP6K2 ADARB1 EIF3A ATXN2 SLC20A2 MAT2B VPS53 RIC1 FOXJ3 BTBD7 E2F1 PPP2R3B INTS12 TPRKB MIGA1 AGO3 CTBP1 AFF4 UBE2R2 RAP1B DNPH1 SUCLG2 CDC16 UBE2D2 TRAPPC12 ADIPOR2 SLF2 ATP6V0A1 MLH3 GLRX2 PPP2R1B MMS22L NUCB2 TBC1D1 CYLD TIAL1 SLC19A1 C2CD5 KAT6B GINM1 NKAPD1 SERPINE2 NT5C3A STAM CEP85L PARD3 SATB2 TSG101 TRNT1 HPRT1 LHPP RAB1A LMF1 RIPK1 PRMT3 ATXN10 IPO7 POLE2 PEX13 PNN EHD1 FARSB MTMR12 ZNF142 RLF DOT1L EIF3E ASCC1 AMBRA1 VPS13A ATP5PB ABCB10 OSBPL2 NDUFAB1 NUP98 NOD1 MED1 PAK1IP1 SYMPK SDAD1 NOP14 ETF1 PIK3R1 ASXL2 TTC13 ELP2 ERGIC2 LRPPRC SNX11 UBAP1L THOC2 DENND5A LDLRAD3 DUS4L FAN1 ATP6V0A2 LIG1 CTDSPL2 UGT8 PRMT9 AKAP8 WDPCP TMPO RDX CHD7 ITCH ADPGK STXBP3 ZNF266 DHX33 RCAN3 SETD2 VPS35 PPM1G ZNF207 ANP32B FBXO11 MAP3K5 XPR1 CD2AP TPST1 ZNF706 UBE3C ECSIT SART3 BTBD10 DDX10 SIRT1 NAB1 PUS7 MRPL35 RP2 TMEM164 CEP85 LBR MRPL39 ZBTB11 FAM135A EIF1AD CCDC125 TBC1D31 CPSF3 N4BP2L2 CACTIN HNRNPLL SLC45A4 GRB10 LATS1 KANSL1 ZBTB10 HINFP ARL13B ARHGAP11B ZNF510 TSPAN3 TBC1D23 WDR76 RPTOR PPM1D CNOT2 EP400 URI1 EXOC4 TAMM41 SFXN4 SCCPDH CFLAR GLYR1 GLUD1 KCTD10 ABCD3 PIWIL4 TOP3A CD38 ZMYM1 FDFT1 PPM1B DHX29 SAXO6 LPXN SUPT20H CCDC126 ZNF236 MTDH CCDC50 BNC2 MLLT1 PIAS1 PITHD1 KCMF1 MRPL45 HMGCL CDK17 TRIT1 ORC2 ARHGAP15 RPS6KA5 DNAI4 MND1 ORC5 HIF1A ZNG1A EZH1 SPAG9 TBCEL CHAF1B CEP72 TDP1 CSDE1 SIK3 SEC31A BLTP3A MRPS31 UHRF1 PARP12 DDB1 BTAF1 MLF2 PI4KB EHMT1 PICALM FNDC3A RAD54L2 TMEM62 RNF111 ZEB2 POLD1 PRKRIP1 PIGN MROH1 NT5C3B ZNF84 MCM10 ANKRD17 NUP43 BRAP RARS1 RFC1 ADD1 ASH2L FBXL4 SFMBT2 CARD6 DDX21 PRRC2B TARS3 ZNF652 TMEM87B PPP2R2D NCAPD3 LAMC1 IFT46 DYNC1LI2 RNF41 UBE2J2 SLC7A6 PRDM4 RUVBL1 ATG7 BARD1 TACC1 FAM13B RC3H2 CHEK2 INSIG1 SS18 SLC2A13 DOCK8 LZIC HNRNPR TDG DENND10 LETMD1 COPS3 EXOC1 AMD1 AFF2 ZNF577 CCDC134 RSF1 NAXD MELK LRBA SIRT5 IGF2BP1 PSPC1 SEC23A TMEM116 PGAP1 NCOA3 TAOK1 RBM27 PRRC2C TIMMDC1 CEP250 QKI ICE2 TTC3 ZMYM4 TIMELESS KIF11 PABPC1 N4BP2 MINDY3 SIN3A RAPGEF1 SLC60A2 SMCHD1 NUP153 MRS2 RERE NDUFB2 TASP1 BMPR1A MED13 HROB GRAMD4 DYSF GPHN E2F3 DDX6 CACUL1 PPP2R5A MCMBP ADAM9 ELMOD3 SASS6 TEX2 DFFA RBM6 FIG4 DYNC1H1 GDAP2 NCAPH NEIL3 MGAT5 RHOA NUP210 TUBGCP3 NFYB CEP128 RNF4 ACACA RNF115 GGA3 CDC73 TMLHE PDSS1 RPRD1B UGP2 CCDC102A NEK7 ELMO1 WDR5 ASCC3 CHD6 CCDC7 UROS SGPL1 SUGP2 INPP5B MASTL KPNA6 GNAI2 PPP1R7 RNF126 DPP3 VANGL1 TXNDC11 RNASEH2B PTPN4 TYW5 VMP1 RANBP9 FXR1 GAK NOL12 KLHDC10 RPA1 SLC15A4 ACTR3 PSMD1 WAC RBM4B DHX15 VAPB ATP2B1 RBM33 PUM3 MAPKAP1 USP4 CCZ1 APPBP2 SCAP PIKFYVE NUP35 GTF2F2 FKBP8 ODR4 CDK8 TUT7 CES2 RNF169 EAF2 EED KEAP1 CCDC18 SNX4 GMIP RFC4 CHRNA5 NPTN SLC25A16 ZMYM2 MIS18BP1 KLHL8 ARMC10 AP4S1 STK39 RNF170 RBL2 SAFB2 YEATS2 MTARC2 GPHRB ATP8B4 HNRNPDL LYN NFATC3 REV3L ROCK2 PPIA PPRC1 EPM2A PHF12 CTSC USP34 FNDC3B NPLOC4 MRRF TYW1 EVI5 ARMH3 GRIN2D MED24 MTERF4 RCOR1 PGM2 YWHAE RICTOR ING4 PARP8 KMT2E METTL8 CPSF2 SCFD2 CEP57 ME1 LRRK2 PTPN13 RFWD3 PIBF1 QTGAL KRABD5 TFDP1 NUSAP1 RBBP7 UHRF2 INTS15 SLAIN1 FANCA ACAP2 ZNF766 SCAF8 PDE8A NSMCE4A EDEM3 RBL1 TARBP1 CNST WDR27 SPG11 PCMTD1 RASA2 RAD51 MESD KCTD3 ATM ITPKC MZT2A PTPN2 VWA8 MAP2K5 ZNF782 FUNDC1 SH2B3 CNOT1 EEFSEC NPRL3 SMARCA5 B3GALNT2 CACNA1A UBE4B USP31 TMEM268 YPEL1 UBR5 SLC12A6 POLR3C IREB2 ILRUN ASXL1 UNC5C BIRC2 PPP6C DENND6A CCDC138 PPP6R1 SYNCRIP KLHL5 SAR1A HMGCS1 SLC38A9 TRAIP ANKRD28 BRWD1 UTP18 SF3B3 CCNB1 PER3 ZC3H7A DNAJC5 MTIF2 DPP8 HDAC8 IGF1R ATP1B3 MCUR1 P4HB TMEM128 SLC9D1 ANPEP MAN1A2 NIPSNAP3A DNM1L MAPK9 NDUFS4 USP28 PATL1 TESC ZBTB44 TNPO2 CRBN STK24 EBF3 RIC8B UBE2E3 POLA1 PTDSS1 SLC36A4 PALD1 KIF14 NUP50 PUM1 SYPL1 CCT3 TMEM131 NMNAT1 MRPL4 AMFR DIS3L TMEM156 GNB4 WAPL GPBP1L1 SRBD1 KLHDC4 DMC1 USP42 PHF21A PDS5B CNIH4 TRIM16 FBXL5 ITPR1 GGNBP2 PRSS12 SEH1L NARF DNAJC21 SMYD2 SIMC1 ELF4 VAMP3 POC1B GPBP1 LYPLAL1 FARP2 RNPEP MIB1 SPG21 KRI1 ZNF292 AEBP2 EPB41 RHBDD1 ZCCHC17 ZC3H14 CLNS1A ARPC2 IKZF1 CANX ATAD2 PDK1 STAMBPL1 UBR1 ITGB3BP POMT1 PRPSAP2 TTLL1 VTA1 EFR3A RFXANK INPP5D FBXL20 REL NAA25 TRIP13 DNAAF5 CSF2RB SPATS2 KPNA5 TNKS2 CHST10 RPS6KC1 MOB3A POLI XPO4 ZDHHC17 PKNOX1 TULP4 FAM185A DROSHA WDHD1 PPME1 REPS1 NDUFA8 IMMP1L DIPK2A ITFG2 NUDT4 QTMAN PRMT2 DDX17 MOB1A ZNF169 GLE1 CEP83 ZNF430 FAM168B CDC14B PUM2 ZC3HAV1 PSMA4 YME1L1 GRHPR ST3GAL3 KNL1 KIDINS220 UQCRC2 INTS13 PPP2CB BANP DDHD2 BAG2 NUP58 TBPL1 GOSR1 KIF18A HERC1 GNL2 CIT BUD13 SEC11A PHIP OXSR1 MGST2 VAV1 PLCG2 INTS3 MYH9 SHOC2 BLTP3B UBR3 PNISR RAD51C ATP9B CBFB PRKCI PIP4K2B GFPT1 LRP6 STX12 ATP6V1H RANGAP1 BCAS3 TAOK3 URB1 SMARCB1 LNPK FADS2 KIF2C CLOCK GART TIPARP ALG8 DAGLB HSPA9 PHF3 ALMS1 PIK3R4 PPP6R2 MAPK1 ATP2A2 DHX34 WNK1 SLC35F2 SCNM1 COCH CDC25A VPS36 BAZ1A ATXN7 AATF POMK GMPS SUPV3L1 DEPDC1B DGKE ARHGAP17 STX17 CCNI USP14 AMOTL1 UBAP2 TRMT61B PIGG SIRAL2 CPSF6 ZC3H4 FGFR1OP2 SHQ1 LARP4B LAT2 ZNF81 CCDC47 FCHO2 MLLT10 DACH1 CARD8 G2E3 NAT10 SF3B1 ACTR2 ECPAS HELQ TANGO6 MYO1F MAP2K1 FAM120A GGA1 RAB21 BMS1 C1GALT1 EEA1 HECTD4 TCFL5 PAIP2 KIF23 CMTM6 M6PR COP1 DCUN1D1 CRY2 ATAD2B ZFAND1 CA8 LDLR MRC2 CPT1A ANKRD44 SLC9B2 CASP8AP2 DHX37 CARS2 CLSPN RAD9B GPHRA MTMR8 SOBP MFN2 TMEM138 TRAPPC11 NBAS TSEN2 TAGLN2 TRIM4 CSNK1G3 AHCTF1 SLC30A6 NUDC PTPN11 CNTROB UMPS PKN2 DCAF6 MLH1 VEZT AK2 ERBIN TBC1D4 MACROD1 ZER1 PARL PRTN3 ATP5F1B ANP32A ZCCHC7 HYCC1 TTL TRIM24 KIF2A GOT2 SMC3 TXLNA COX5A VPS50 TASOR2 APOOL TULP3 NADK2 IPO9 YPEL2 ATP2B4 RNF216 PMM1 RBM23 LARP1B KIAA0319L KHDRBS1 MIOS SP3 ZRANB3 HIKESHI CAPN7 MTHFD2L LIMS1 METTL13 REXO4 TTBK2 ANKAR UNG PRKCB YY1AP1 HNRNPH3 IPO11 ELP3 DENND4C HADHB TENT4A ARL8B HLCS SENP5 RBM39 COG3 RPE FAF2 PTPRA IFT172 SMARCD1 GSE1 ARID2 CBL ILF2 SLTM ADD3 SNX13 PIP5K1C SEMA3F NOM1 SH3GLB1 UCK2 CDC27 PCGF6 CCNE2 UBAP2L MED17 KDM5B LIMK1 NUP214 NACC2 ADAM10 ANP32E YES1 NAA35 EXOSC10 LITAF ZBTB35 DMXL2 DNAJB12 GMEB1 ELF2 NCEH1 TMEM209 RGS10 RARS2 MTX2 TM7SF3 CLTA DCAF1 SLC12A9 XRCC5 CLIP1 MKLN1 FCSK KIAA1958 RPGR VAPA MEF2A ZDHHC3 RFC2 MRPL22 TGFBRAP1 MED13L FBXO7 FAM114A2 MATR3 FRYL GANAB UGGT2 FHIT TAF6L GBE1 UIMC1 SNRPD1 EMC2 TASOR EIF3H USP45 FRA10AC1 OTUD4 CDK13 DNAJC3 DDI2 NUP155 SLC4A1AP PRMT5 ARCN1 SETX TCEA1 LRCH3 CKAP5 EXOC6 SPAST METTL3 SOS1 NRDC VDAC1 PAPSS1 PPP6R3 ELK4 NSD1 TUBGCP5 YAF2 SPICE1 USP6NL SRPK1 FBXL17 USP54 FAR2 XRN2 HOMER1 LRMDA PDE3B EXOC6B MBP PTEN WDR7 BLM PIK3CD COA1 STAU1 FGD4 MBNL1 RABGGTA RANBP2 LMBR1L RREB1 RBM5 UQCRH NEK1 XRCC4 DIAPH1 GTF2E1 CLEC16A STK4 DBP STK3 SLC25A32 UFD1 RPS5 MRPL47 MARK4 BKGD DOCK5 IGF2R MITD1 PHF14 DMXL1 CEP135 EIF3I UBE3B COPG1 MPP1 GPATCH2L PIK3AP1 ZZZ3 WDR26 PSMA7 STX6 DPY19L1 CTDP1 IBTK THOC7 NUP54 FOXK2 PPIG MYO19 TLK1 XPO1 ALAS1 AAGAB SLC4A7 GOLPH3 FOXP1 MCTP1 ARHGEF6 CGAS CTNNB1 LUC7L STAT5B RAB6A DYRK1A FBXW8 ARHGAP26 TMEM41B CRPPA ESPL1 RBM25 DYM SPC25 BIRC6 SLC8B1 LCOR IARS2 PIGK FUT8 ME2 PTTG1IP CHD1 NOLC1 FTO SLC25A26 UBQLN1 MORF4L1 BTBD1 STAG1 SLC38A10 INTS4 NEDD1 GDI2 ZC3HC1 RYK NARS2 BBS4 EIF4G3 FAM193A TMEM192 MTREX PRKD3 ING5 DHTKD1 XRN1 TRAK1 GSK3B NIN SLC30A7 SEC63 ARIH1 ZNF507 TRRAP PIGH PLPBP HNRNPM TRAPPC10 MAP2K4 PRUNE1 ORC1 UQCC1 POLR2A EXTL3 SON SRGAP2 HMOX2 PPIL4 HPS5 THAP4 TRIM11 PAFAH1B1 HMGXB4 CSE1L ACAT1 RAB2A PHF20 ITPRID2 POGLUT1 SMAD5 RHOF TSN USO1 BCAT1 HOOK3 ZC3H7B SLBP RSL1D1 SNX6 CCDC62 INO80 ZC3H11A TMEM38B DOP1B NASP ATPAF2 QSER1 ZNF394 SLC6A6 MTRF1 HAUS6 SOS2 TBC1D32 FLI1 MICU1 MRE11 ITPR2 BMAL2 LARP4 GUSB NPEPPS RSRC1 PSME4 HENMT1 ZNF561 ATP2A1 NT5C2 C6orf136 RBMS2 VRK1 LRP5 PIAS2 LMBR1 ORC3 GFM2 ILKAP TOP2A WDR11 ARHGAP35 STYX ATAD1 PRKDC ASPHD1 CEP350 ST8SIA4 SKA3 ENOPH1 USPL1 RCN1 PTPN12 TRIM33 CNOT10 PIF1 EIF2S2 EPHB4 FMNL1 PAPOLA BRF1 SLFN11 TUBGCP4 OGDH SPPL3 ARHGEF19 CBFA2T2 POGLUT3 CFAP70 ZNF644 MTPAP PARP4 PBRM1 CHAF1A DCUN1D4 UBE2G1 BRIP1 TRUB1 LRCH1 WDR59 PPHLN1 PLCXD1 XPO5 ARF4 STIP1 AP1G1 RAB3GAP1 DNA2 ZMPSTE24 NIPSNAP2 VPS13B DDX50 ZNF675 ATF7IP2 ATP5F1C MKRN2 ZEB1 FAM20B GGCX EHBP1 PRPF3 ICMT STK10 KDM4C TMEM106B DNMT3B SUGP1 CDC42 CSF2RA LEPROTL1 CDC25C DNAJA1 TXLNG CDKAL1 PITPNA C1orf50 LMNB1 RAD18 EP300 HIPK3 AFTPH POLQ PKD2 PRRC1 AP4M1 GRK3 CARF EIF4B CLPX SPCS2 KDM5A NCAPG2 MTR BLMH CCNY SLC9A8 NUP160 DCAF7 ARHGAP12 DNAJB6 NOCT PLEKHM1 SRP72 ZNF398 GATAD2A PDZD8 NEK6 SMYD4 BUB1 TAX1BP1 DNMT1 HEATR5B GTF3C5 AFG2A ERI2 CCZ1B TMEM248 ZNF680 PTBP2 CD99L2 MANBA AKIP1 GTF2I AKAP10 DIS3L2 XXYLT1 CRKL FGGY CPLANE1 SNX5 VPS26A LAMP1 KNTC1 PHC3 CUL2 LDAH UBE2I KANSL1L CAPRIN1 OGA IKBKB CLK1 PPP3CC CDCA7 RAB3GAP2 ATF6 CUL1 PIK3CB MTHFD1L OSBPL9 GNAQ DENND1A ANKIB1 BAZ1B UBR4 USP8 EPDR1 TMEM245 GALNT7 ATG2B TMTC2 G3BP1 RELL1 GFOD2 DENND4A DHX35 SPI1 LCLAT1 CCNT2 ZC3H13 NAA15 MDN1 CUL5 SLC35F5 ERP44 EEF1AKMT1 GNB1 ATF7IP KMT2C USP10 UBE3D ZBTB40 TPCN1 DNM2 MED4 ATR RAB27A PHACTR3 ZYG11A NSD2 SLF1 NCOA6 NCAPD2 ZNF362 PHRF1 RIF1 MAML1 TYW1B MFN1 H2AZ2 R3HDM1 PITRM1 HAGH MGA ANKMY2 HECTD1 ELOVL5 ZC3H18 ANKRD27 RPAP2 MAN2A1 DGKG ATP13A3 HNRNPC G3BP2 SHPRH COG2 NUDCD3 TRIP12 SPART RPS6KA3 ANKRD11 HSDL2 SAFB GPN3 CPPED1 TSPAN14 AVL9 MIMS1 NDUFA10 PAICS RUNX1 SRSF5 TOP6BL PADI4 UBN2 P2RX1 PDIA4 METTL25 KLHL24 RINT1 ANKRA2 DDIAS LONP1 FARS2 TERF2 PTGES3 DCAF12 SLCO5A1 ZNF133 PRR14L RMDN3 PRPF39 QDPR SETDB2 MLKL FBXW4 FBXW11 RPN2 AMPD3 RAD17 FBXL3 PPP1R12C PSMB1 SUCO KDM1B CDK7 BAZ2A SNAP47 EPS15 FBXO42 IGF2BP3 RAB23 NAA16 BRWD3 PDHX PLEKHM3 MAX LIG3 SNX27 NEK4 RNGTT RBBP8 CFAP44 BUB1B CCDC9 PWWP2A IARS1 SFMBT1 VDAC3 FARSA HUWE1 RAD23B ZNF124 HSPA4 UBR2 HSPA14 MTHFD1 SEPTIN9 PI4K2B CDK19 PACRGL DHDDS SDF4 PDS5A ITM2B NDUFS1 ADAM17 RASA3 GINS1 DTNBP1 CCNYL1 NOPCHAP1 SND1 RELCH B4GALT6 PLEK CEP290 ARFGEF2 PANK3 ARID1B LONP2 GSR THSD1 CHPT1 MRPS35 GIGYF2 GATAD2B ZFC3H1 DCTD RRP36 PGD NKTR KATNIP TRAPPC6B ASB7 NSD3 ZFYVE27 CCDC66 IQGAP2 MPO ANKRD13C NFAM1 TUT4 GIT2 RAB18 GLMN DCAF13 PPA1 LRRK1 AP3B1 KATNA1 SCMH1 TAF1 GCLM TBCE CNOT8 NAE1 SETD3 ZBTB41 PSME3 USP7 INTS7 TARDBP PIGB AP2A2 ARFGAP2 SCFD1 STAM2 ZXDC ZMYM5 SUZ12 ERCC2 GLRX3 PSEN1 CCT4 CMTM3 RPL14 DNAH14 FBXO9 DHRS3 UGGT1 ACTR3B DOCK2 MGAT4A TRAPPC8 SOAT1 TSTD3P LPCAT2 PLAA IRAK3 MRPL2 FCHSD2 TCF25 PRKACB OLA1 AQR CREBBP TFRC TTLL5 ACACB
